Paper: PMC13753341
Gene lists read by software from the paper's tables and supplementary files (Rummagene). Names were converted to human gene symbols, whatever the organism studied; row order is not kept.

Column: mmc1.pdf-2-Pseudotime_window_in_naive_CD4_T_cells
Genes (8): ALAD, ALAS1, CPOX, FECH, HMBS, PPOX, UROD, UROS
